Gene lists read by software from the paper's tables and supplementary files (Rummagene). Names were converted to human gene symbols, whatever the organism studied; row order is not kept.

Genes (5): PRB3, GPANK1, BAG6, CLIC1, C6orf47
Column: polymers-17-02326.nxml-Table_3-Group; polymers-17-02326.nxml-Table_4-Group

Paper: PMC12431073
